Paper: PMC12239980
Source: Rummagene, which extracts columns of genes from supplementary tables. Genes are given as human symbols even where the study used another organism, and not in the table's order.

Column: jbr-39-3-270-Supplementary.pdf-1-LAMA2
Genes (49): ABCC8, ADGB, AKAP6, ARID2, ATAD5, CD248, CDH12, COL4A2, COPA, CP, DCHS2, DNAH11, DNAH17, DNAH2, DOCK1, DOCK4, DSCAM, ELOA, EYS, FREM2, HMCN1, KALRN, KMT2C, KMT2D, KPNB1, KRT36, LRIG1, LTBP1, MAP3K1, MYH10, MYH4, MYNN, NBEA, NRXN1, OR13C3, PABPC1, POLQ, PRKDC, PRRC2C, SCN9A, SRRM2, STAB2, SZT2, TASOR, TENM1, TRRAP, USH2A, VCAN, ZDBF2

Column: jbr-39-3-270-Supplementary.pdf-2-Unnamed_4
Genes (38): ADGB, APC, CDH12, COL6A5, COPA, CPLANE1, CTNNB1, DCHS2, DNAH5, DOCK4, ELOA, ENTREP3, ERBB3, EYS, FAT4, KALRN, KRT36, LAMA2, LRIG1, LTBP1, MYO16, NRXN3, OR13C3, PABPC1, PCDHA5, PCLO, PKHD1, POLQ, PRKDC, RHPN2, RYR2, SRRM2, SYNE1, SZT2, TP53, TRRAP, USH2A, ZDBF2
